Paper: PMC12014998
Gene lists read by software from the paper's tables and supplementary files (Rummagene). Names were converted to human gene symbols, whatever the organism studied; row order is not kept.

Column: 12672_2025_2414_MOESM5_ESM.xlsx-Sheet1-Supplementary_Table_1_DEGs_identification
Genes (802): ABCB1, ABCD2, ABHD4, ABI3BP, ABLIM3, ACTA2, ACTBL2, ACTG2, ACTL6B, ADAM12, ADAM19, ADAM22, ADAM9, ADAMTS12, ADAMTS19, ADAMTS6, ADAMTS9, ADAMTSL1, ADCYAP1R1, ADGRB3, ADGRL1, ADGRL4, AHNAK2, AHR, AJUBA, AKAP6, ALK, AMIGO2, AMTN, ANGPTL4, ANKRD1, ANO5, ANXA1, ANXA2, ANXA3, ANXA4, AOX1, AP3B2, APBB1IP, ARHGAP18, ARHGAP28, ARHGAP29, ARSJ, ASCL1, ATAT1, ATCAY, ATL1, ATL3, ATP1A3, ATP2B4, ATP8A1, ATP8B1, AUTS2, AXL, B3GALT1, B4GALT1, BACE2, BAG3, BAIAP2L1, BCL6, BHLHE40, BHLHE41, BICC1, BMP4, BMPR1B, C14orf132, C1S, C5orf46, C5orf63, C9orf72, CA9, CACNA2D2, CACNG4, CADM1, CADM2, CADPS, CALHM5, CAMKV, CARD6, CASP4, CAV1, CAV2, CAVIN1, CCBE1, CCDC190, CCDC80, CCL2, CCN1, CCN2, CCSER1, CD109, CD151, CD200, CD24, CD274, CD44, CD59, CD68, CDC42EP1, CDH13, CDH6, CELF3, CEMIP, CEMIP2, CENPV, CEP15, CEP44, CERCAM, CFH, CFHR1, CHD7, CHGA, CHGB, CHN2, CHRDL1, CHRNA3, CHRNA5, CHRNA7, CHRNB2, CHRNB4, CIB2, CITED2, CKB, CKMT1B, CLDN1, CLVS2, CMKLR2, CNIH2, CNN2, CNTFR, CNTN1, CNTN4, CNTNAP3B, COBLL1, COCH, COL12A1, COL4A1, COL4A2, COL5A2, COL8A1, COPZ2, COTL1, CPA4, CPED1, CPPED1, CPQ, CPVL, CREB3L1, CRIM1, CRMP1, CRYAB, CSPG4, CSRNP3, CSRP1, CTSK, CTSO, CXCR4, CYBRD1, CYP1B1, DAB2, DACH1, DBH, DCBLD1, DCLK1, DCX, DDC, DDX25, DDX60, DDX60L, DGKA, DGKB, DHRS3, DLK1, DNAJB4, DNAJC12, DNAJC15, DNER, DOCK1, DOK6, DPP4, DPP6, DPYSL5, DRAM1, DSC3, DSEL, DSG2, DSP, DYSF, EBF3, ECM1, EDIL3, EDN1, EEF1A2, EFEMP1, EFEMP2, EHD2, ELAPOR2, ELAVL2, ELAVL3, ELAVL4, ELL2, ELMO1, EML5, EMP1, EMP3, ENOX1, ENPP1, EPB41L2, EPG5, EPHA2, EPHA7, EPS8, ERCC6, ERRFI1, ESRRG, EVI2B, EYA1, F2RL2, F3, FABP6, FAIM2, FAM111A, FAM114A1, FAM163A, FAP, FAS, FAT1, FBN1, FBN2, FBXO32, FGF1, FGF14, FGF2, FGF5, FHL2, FILIP1L, FLI1, FLNA, FLNC, FLRT3, FN1, FOXD1, FRMD3, FRMD4B, FRMD6, FRZB, FST, FSTL1, FSTL3, FUCA1, FURIN, FXYD5, FXYD6, FZD3, FZD6, GABRA3, GABRB3, GAL, GALNT10, GAP43, GAS6, GATA2, GATA3, GBE1, GBP1, GBP3, GCH1, GCNT1, GDAP1, GDAP1L1, GDF6, GDPD1, GFRA2, GJA1, GLB1L2, GLCCI1, GLIPR1, GLIS3, GLT8D2, GNAO1, GNG2, GNG3, GNG4, GPM6B, GPNMB, GPR137C, GPR158, GPR19, GPR22, GPR39, GPR85, GPRC5A, GPX8, GRAMD2B, GRB10, GREB1, GREM1, GRIA2, GRIA4, GRK3, GSN, GUCY1A1, H1-0, H3C11, H3C12, H3C7, H4C13, H4C9, HAND1, HAND2, HEG1, HEY1, HFE, HHIP, HLA-B, HLA-C, HMCN1, HMGA2, HOOK1, HS6ST2, HSPB8, HSPG2, HTR1D, HTRA1, HYCC1, ICA1, ID2, IER3, IFITM10, IFITM2, IFITM3, IGF2BP2, IGFBP3, IGFBP7, IGFBPL1, IGSF9B, IL13RA1, IL1B, IL1RAP, IL6, IL7R, INA, INHBA, INPP4B, ISL1, ISYNA1, ITGA11, ITGA2, ITGA3, ITGA5, ITGA7, ITGB5, ITGBL1, ITPR3, JAG1, JAKMIP2, JPH1, KCNH8, KCNMA1, KDELR3, KIAA0408, KIF1A, KIF1C, KIF21A, KIF5A, KIF5C, KIRREL1, KLHL13, KLHL4, KRT18, KRT8, L1CAM, LAMA4, LAMB2, LAMP5, LBH, LGALS1, LGALS8, LGR5, LHFPL6, LIF, LIN28B, LINGO2, LMO3, LMO7, LMOD1, LOX, LOXL1, LOXL2, LPCAT2, LRIG1, LRP1, LRP10, LRRC8B, LRRN3, LSAMP, LTBP1, LTBP2, LTBR, LUZP2, LXN, LY96, MAB21L1, MAMDC2, MAML2, MAML3, MAMLD1, MAOA, MAP2, MAP2K6, MAP3K1, MAPK10, MARK1, MBNL3, MCTP1, MDGA2, MDK, MEIS1, MET, MGLL, MGST1, MICA, MICAL2, MICB, MID2, MMD, MME, MMP14, MOXD1, MPV17L, MR1, MRAP2, MSC, MSI1, MSRB3, MT1E, MT2A, MTMR7, MTUS1, MVP, MYH9, MYL9, MYLK, MYO10, MYO1E, MYOF, N4BP2, NAALAD2, NAALADL2, NABP1, NAIP, NALCN, NAP1L3, NAV3, NCALD, NCAM1, NCAM2, NCEH1, NDRG2, NDRG4, NECAB1, NEFL, NEFM, NEK6, NEK7, NELL2, NEXN, NFIX, NIBAN2, NID2, NIPAL3, NKAIN1, NLGN4X, NMRK1, NNMT, NOL4, NOTCH2, NPAS2, NPC2, NPR3, NPY, NQO1, NR3C1, NRCAM, NRIP3, NRSN1, NRXN3, NSG1, NSG2, NT5E, NTM, NTN4, NUPR1, OSMR, OTULINL, OTX2, OXR1, OXTR, P3H2, P4HA1, PALLD, PALM2AKAP2, PAPPA, PAPSS2, PARVA, PAWR, PAX6, PCBP3, PCDH10, PCDHB4, PCGF5, PCOLCE, PDCD1LG2, PDE10A, PDE1C, PDE3B, PDE5A, PDGFA, PDGFC, PDLIM1, PDLIM5, PERP, PGM5, PHACTR2, PHF11, PHLDB2, PHOX2A, PHOX2B, PHYHIPL, PI15, PITPNC1, PLA2G4A, PLA2R1, PLAG1, PLAT, PLAU, PLAUR, PLCE1, PLD5, PLK2, PLOD1, PLOD2, PLPP4, PLPPR4, PLPPR5, PLS3, PLSCR4, PON2, POPDC2, POSTN, PPARGC1A, PPEF1, PPIC, PPM1E, PPP1R3C, PRAME, PRICKLE2, PRKD1, PROX1, PRPH, PRR16, PRR5L, PRRX1, PRSS23, PSG5, PTCH1, PTPN14, PTPN22, PTPRB, PTPRJ, PTPRK, PTPRN, PTPRO, PTX3, PXDC1, PXDN, PYGL, QNG1, QPRT, QSOX1, RAB32, RAB33A, RAB34, RAB39A, RAB39B, RAB3B, RAB3C, RAI14, RAPGEF5, RARB, RASL11B, RCAN3, RCOR2, RET, RGS2, RHOJ, RHOU, RIC3, RIGI, RIMBP2, RIN2, RND2, RNF144A, RNF144B, RNF157, RNF180, RNF217, RORB, RPS6KA6, RRAGD, RRAS, RTN1, RUNDC3A, RUNDC3B, RUNX1, RUNX1T1, S100A10, S100A16, SAMD9L, SCAMP5, SCG2, SCG3, SCML2, SCN3B, SDC4, SEC14L2, SEMA3C, SEMA6A, SEMA6D, SEMA7A, SERPINB8, SERPINE1, SERPINE2, SERPINF1, SEZ6L, SFMBT2, SGK3, SGMS2, SH2D4A, SH3RF2, SHD, SHISA3, SIK1, SIRPA, SIX1, SLAIN1, SLC10A4, SLC14A1, SLC16A4, SLC1A1, SLC22A4, SLC29A4, SLC2A3, SLC44A5, SLC4A4, SLC4A8, SLC6A2, SLC7A14, SLC7A2, SLC9A7, SLCO5A1, SLFN12, SLFN5, SNAP25, SNAP91, SNTB1, SORCS1, SORL1, SP100, SP140L, SPARC, SPECC1, SPOCK1, SPTLC3, SQOR, SRGN, SRPX, SRPX2, SRSF12, ST6GALNAC3, ST8SIA2, ST8SIA3, STAT6, STC1, STC2, STEAP1, STEAP1B, STING1, STMN2, STMN4, STOX2, STRA6, STRBP, STXBP5L, SULF1, SULF2, SULT1C4, SULT4A1, SV2C, SVOP, SYDE1, SYN2, SYNC, SYNJ2, SYNPO2, SYT4, TACC1, TAGLN, TAGLN3, TAP1, TBC1D2, TBC1D8B, TBX20, TBX3, TCEAL7, TES, TEX15, TFAP2A, TFAP2B, TFPI, TGFB1, TGFB2, TGFBI, TGFBR2, TGM2, THBS1, THSD7A, TLR3, TLR4, TM4SF1, TM4SF18, TMBIM1, TMEM108, TMEM145, TMEM169, TMEM229A, TMEM47, TMEM63A, TMEM63C, TMOD1, TMSB15A, TMT1A, TNFRSF10D, TNFRSF12A, TNFRSF1A, TNS2, TOX, TPD52L1, TPM2, TRAM2, TRHDE, TRIB2, TRIM22, TRIM38, TRIM5, TRIM6, TRPC4, TSHZ2, TSPAN18, TSPAN7, TUB, TUBA1C, TUBB2B, UACA, UBASH3B, UNC5C, UNC79, UST, UTRN, VAT1L, VCAN, VCL, VDR, VEGFC, VEPH1, VGLL3, VIP, VRK2, VSTM2A, WDR17, WIPI1, WNT5A, WWTR1, YAP1, YBX3, ZFP36L1, ZFP82, ZNF124, ZNF141, ZNF22, ZNF257, ZNF43, ZNF506, ZNF512, ZNF521, ZNF660, ZNF670, ZNF682, ZNF704, ZNF711, ZNF726, ZNF730

Column: 12672_2025_2414_MOESM7_ESM.xlsx-Sheet1-Unnamed_3
Genes (34): AKR1C3, APP, ARHGEF11, BCAT1, BSG, CA2, CARM1, CARNS1, CAV2, CCN3, CDK5R1, CLEC10A, COLGALT2, CR2, CTSK, DNAJB5, ECHDC2, FPR1, GZMH, HERC5, IFI44, IFI44L, IFI6, KLF1, LXN, MX1, NDRG2, NIBAN3, OAS2, PHOSPHO1, PIM3, PTP4A3, SH3BP5L, VIL1
